Paper: PMC10074339
Source: Rummagene, which extracts columns of genes from supplementary tables. Genes are given as human symbols even where the study used another organism, and not in the table's order.

Column: 41598_2023_Article_31537.nxml--Gene_symbol
Caption: < 0.005 and a characterized biological function in the databases, are indicated in Fig. **3**  Top 10 down- and up-regulated most significant (p < 0.005) genes by physical activity level in PBC ranked by Fold Change (FC, log2) indicating up-regulation (+) and down-regulation (−) by low physical activity, the Limma's p-value and FDR adjusted p-valueB4GALNT2ZNF229KLBNMBRNOX4CFAP46ODF1SYPL2TGFBR1TRIM9BSNDMGPIRX5FBP2UBDSPATA31A1OR2B3OR4C13HOXD10S100B
Genes (20): CFAP46 NMBR OR4C13 S100B TGFBR1 HOXD10 NOX4 ZNF229 SYPL2 KLB OR2B3 SPATA31A1 B4GALNT2 UBD BSND TRIM9 FBP2 IRX5 ODF1 MGP
